Gene lists read by software from the paper's tables and supplementary files (Rummagene). Names were converted to human gene symbols, whatever the organism studied; row order is not kept.

Genes (5): NCOA6, CD4, CD8A, CR2, CD2
Column: fimmu-14-1160935.nxml--Variable
Caption: RC heifers were higher compared to LsMeans in NRC heifers (P = 0.036) ( **Table 4**)  Relative gene expression of target genes encoding pathways of T and B cell response in spleen of 34-week old heifers depending on rumen cannulation and pre-weaning feeding intensity (LsMeans ± SE)20MR1NRC3 (n = 5)BOLABOlA-DRB3FGL2IDO1IL1BIL2IL4IL6IL10IL17AINFGPTGESPTGES1RELATGFB1TLR2TLR3TLR4TLR6TLR9TLR10TNFA

Genes (32): FABP2, TJP2, TLR9, LRP10, FFAR2, FFAR1, TLR3, YWHAZ, MUC2, IDO1, NOS2, PTGS2, OCLN, CLDN4, TLR10, TNF, HCAR2, SOD1, FFAR4, CLDN1, RELA, EMD, TLR6, PTGS1, FGL2, TGFB1, FFAR3, FABP6, TLR4, PTGES, TLR2, HCAR1
Column: Table_1.docx-2-Gene1
Caption: Click here for additional data file

Paper: PMC10151785
